Paper: PMC4118979
Source: Rummagene, which extracts columns of genes from supplementary tables. Genes are given as human symbols even where the study used another organism, and not in the table's order.

Column: pone.0104080.s003.xls-FC_Sg_1_4_1703_Genes-Gene_Symbol
Caption: relative to the same patient before therapy at a fold change threshold of 1.4 (**Table S3**)  Genes differentially expressed in blood neutrophils obtained from CF patients after therapy relative to the same patients before therapy at a fold change threshold of 1.4. (XLS)  Click here for additional data file
Genes (860): CUL5, LGALS2, NDUFB5, NAE1, TLE5, SNRPD2, CD84, TTC39C, SLC38A1, ACAD11, GPAM, ITK, MRPS27, UHRF2, BTN3A3, PEPD, H4C12, DAD1, MLLT3, RPL34, ODC1, EXOSC9, RAD50, RPS16, LY86, WDR43, TESPA1, RPS4Y1, RPL6, DEFA3, RPL18, CHCHD3, OAS2, GIMAP7, CCR1, SNRNP40, BMI1, SLC25A30, SINHCAF, GBP3, NFKB1, DNAJC15, PEX13, ALG11, SMAD5, TRERF1, LTV1, CAND1, CD226, RPS15A, SCML1, METTL5, MTCH2, GCLC, ZBTB38, RPL41, MSH2, RFX7, MBNL2, ITGB1, RPL38, PABPC4, MRPL1, PREPL, SLC25A6, UTP15, GPR183, RFTN1, CD83, SCIMP, SNX18, LRP1, RPS8, TARP, BUB3, RPL7, OPTN, VAMP8, MAP3K4, TASOR2, API5, ATXN10, CAMK4, TMEM263, ZMYND11, MTMR2, GZMB, M6PR, ORM1, GALNT14, CDC25B, CCNC, EIF4A2, H2AC8, RAP1GDS1, NOL9, CD99, TOB1, HSP90AB1, PLAAT4, UTP6, PYHIN1, KIF1B, EGR2, NADK2, H2AC21, FAM111A, PLAC8, IL18R1, HNRNPA1L2, TAF1B, COX16, METAP2, NOP14, IKZF3, CAPN2, SSH1, CYB5B, TCERG1, CD96, HLA-DRB5, SDAD1, RABGEF1, DENND11, EIF3E, SSR3, RORA, KDM1A, RPS24, EXOSC10, HCST, MSL3, HEATR1, RPS21, NOL8, H2BC5, ILF2, METTL16, H2AC20, KLRB1, ZAP70, APOBEC3C, MRPS21, GATA3, SND1, KIR2DL3, DOCK10, SLC37A3, SEC11C, KCNA3, AIDA, APBA2, DOK2, RBAK, NUCLEOLIN, AHNAK, KCNJ2, KLRC3, HNRNPA1, TMEM109, USP10, CSE1L, MAFB, RPF2, IKZF2, UBE2E2, APMAP, ATMIN, SACS, DDX3Y, PPIL3, MPV17, ITGB7, H2AC18, CD4, SHTN1, RPS19, P2RY14, CCRL2, CCDC88A, PWP1, MYBL1, CCDC43, IARS1, ALDH18A1, GPAT4, PSMC2, TCF12, ADGRG1, ZFAND1, RNF125, DZIP3, TXK, NUP88, NSA2, AREG, RPL36A, ZMYM4, HMGN3, F2R, VPS45, OSM, TNFSF10, ANXA2, APEX1, PRKACB, SLFN11, FURIN, ALPL, NLRP3, PARP12, CTSL, PCGF5, EIF3L, TERF1, CBX5, ADAM28, ZNF383, AP4E1, FOSB, GBP4, IFIT3, EPSTI1, CTSO, CXCR5, FOS, LRBA, RPLP1, RCAN3, RPL22L1, GBP1, H3C1, STRBP, ACP1, NR4A1, MRPS28, FCMR, HAUS6, HLA-DRB3, RPL3, FAM3C, TARBP1, EIF2A, IL7R, LIPA, KRR1, BCKDHB, NOC3L, CTSW, CD69, IFT80, RPS15, XPO1, FARSB, SRPRB, PCID2, GLOD4, RPLP0, SOD1, CYSLTR1, TOMM70, XAF1, DDB1, IFIT1, POLR1B, CCT6A, ZNF684, COX6C, SRP68, DHRS9, HBEGF, ALG9, RPS7, PGAM5, MYO10, NOL11, ELP3, IDO1, MIS18BP1, N4BP2, SLC4A7, IFI6, STYX, PLCG1, RPS3A, CEP78, WDFY1, CFAP97, CLEC4D, SGK1, RAB30, ABCD2, H1-4, ASCC3, RPL11, MRPL42, EEF1G, CD48, NUDT21, CD36, EIF3G, GPI, RPL9, MOB1B, POR, TRAT1, TECPR2, H3C2, H3C4, NAGA, JCHAIN, USP24, OLAH, ZNF121, TARS1, THUMPD2, RPL13A, STAT4, C12orf57, H4C2, RPL30, PPM1K, CDC16, RPL10A, SLAMF7, KREMEN1, VCAN, MAP4K3, CD3G, ARG1, FAM117B, RBIS, CLEC12B, GZMA, BPNT2, SLFN5, NUP205, RPS29, TMEM268, RNASE6, EPRS1, MCEMP1, THEMIS, KLRD1, RAPGEF1, PDIA6, PA2G4, HRH4, RASGRP1, UIMC1, RPS13, H2BC21, LYRM2, SLC7A5, HLA-DPA1, CMC2, ETS1, KIF20B, TYW3, UBE3A, SAMHD1, C12orf75, SMAD3, CAMK2D, EEF1A1, CD247, CD22, PTGER2, SSB, SMC4, POLK, PARP11, ST6GAL1, EIF5B, LRPPRC, TSPYL1, SRGAP2, SMPD3, GZMH, CCDC6, CD28, TNIK, RGS1, LPAR6, NEBL, CCT2, HERC5, UBA2, MRPL9, HLA-DPB1, CCL3, PDE12, ZNHIT6, NLRC4, TMSB10, OXCT1, MROH6, SH2D1A, COPS2, GTF3C3, RPS25, NR2C1, GP1BB, ANAPC1, ASF1A, DRAM2, LMAN1, CD3E, NAF1, MCM9, RPL31, PTCH1, CD2AP, DYNC1I1, MTSS1, GORASP2, SREK1IP1, CDCA7L, OR10S1, MAK16, PLA2G7, CBLB, ZNF146, GTF2H3, RPL35, RSAD2, RPL29, POLR2K, PDE4DIP, SLAMF6, SKAP1, IFIT5, USP17L2, CRYBG3, ATP9A, SERPINB2, PAICS, HVCN1, EEF2, NFATC2, ZBTB41, NDUFA5, PLAU, CD68, SNRPD1, DENND4C, EHHADH, GPRIN3, RFC1, DROSHA, CD177, ANO6, TFEC, MYC, PUM3, TC2N, RPS10, ZNF571, RASGEF1B, STARD4, EIF3C, MBNL3, LARS1, SFXN1, EIF3M, YARS1, P2RY10, PRORP, GPHRB, CORIN, CCDC14, PSENEN, BMS1, RPS4X, RPSA, MAP4K5, BMX, WDR36, LRIG2, TUBGCP5, CD180, DNM1L, FANCM, ZNF639, TMTC1, SSRP1, ATIC, NAT10, GASK1B, HLA-DRA, GIMAP4, PPA1, DDX1, TTC3, IL5RA, FBXO32, OTUD4, RPS27A, TMT1A, OAS1, CLEC12A, IL4R, DIMT1, CTPS1, SF3B3, RPL14, TGFBR3, RPS12, GTF2I, H3C11, ESD, MRPL45, TTC27, CSF1R, SCARB2, KLRK1, CARD11, TIMM23, MRPL3, RPL5, SLC39A10, DHRS13, NOP58, PYROXD1, THOC2, GPR84, VNN1, TFAM, RIOK2, NAA25, SNRPN, ELOA, CHML, GYG1, GOLT1B, ARL4C, CYBB, KPNA5, NNT, PRKCQ, RNASE3, ALOX15, ANXA3, ECH1, SYTL2, TTC39B, PLEKHA1, IFNG, SAMD3, GPR174, H1-2, LGALS9, DDHD2, PTMA, EBP, FBXO34, RRN3, MTREX, FCRL6, CD74, AKAP11, TCF4, KLRF1, SAMM50, KIAA0319, RPL15, EFTUD2, CCL5, PRKCH, CPNE8, HLA-DMA, ANKRD36, FAM169A, CFAP36, P2RY13, ANXA4, IQCB1, SKA2, FYN, H2BC18, LY6E, ILF3, ST3GAL4, CERK, DDX52, MX1, CD2, UFC1, ATP8B2, RAP2A, INTS14, CCL2, DHCR7, CDK6, ATP1B1, SLFN12L, GRB10, CSNK2A3, THBS1, S100A10, RPS27, KLRC2, CKS2, NDUFAF4, RSL1D1, OXNAD1, TGFBI, RPRD2, USPL1, ANXA6, LANCL1, KLRC1, DCTD, CLC, SETDB2, ADHFE1, RPL8, ZNF529, DPP4, CASD1, ABCE1, BST2, SMC6, ATP13A3, LPIN1, RPL23A, CKAP5, MT2A, GZMK, HLA-DQB1, TMEM243, MAP3K20, CCDC59, XPO4, SOS1, CCDC88C, CDKAL1, EGR3, ARFGEF2, TRIM44, ZNF510, NGDN, SNRPA1, TOX, ZBTB33, ADRB2, DSE, CYCS, SERPING1, BCAT1, USP28, POGLUT1, NUP210, ARRB1, MS4A1, INPP4B, PAIP1, NIT2, KIAA1191, FGFBP2, MS4A7, RAN, CX3CR1, TRIB2, RPE, CPVL, WDR75, NAA15, MPHOSPH9, CCDC146, BANK1, NFATC3, SH2D1B, EGR1, POLG2, NAA35, MIER3, IRF8, RPL18A, EREG, H2BC12, PTCD3, RPS20, CNTRL, VPS13A, HSPA8, BTK, KLF12, JUN, SSBP3, ERAP2, MPEG1, GIMAP2, TBCK, SMPD4, THOC1, ATP5MF, SLC25A36, RPL26, RPS17, ANKRD36B, FCRL3, EID1, SNX2, FASTKD2, GCNT4, CD5, PTER, ESYT1, PARP15, RPL10, TADA1, GNL3, H4C5, IPO11, VEZT, NKG7, NR4A2, ZNF507, G2E3, RHOH, PPP1CC, ZNF91, PPBP, IL2RB, TRIM22, SUCLG2, IRAK3, AGPS, EIF2S1, RPS6, DDX60, IFI44, GSTM4, HACD2, GSTP1, H1-5, PTPN4, TRA, TMPO, PON1, CALU, UROS, NR1D2, RPLP2, LEF1, TTC21B, ZNF770, LYAR, RECQL, CD244, MT-ND5, OAS3, ERV3-1, DUSP10, PLXNB2, CCT8, NELL2, SRSF10, DDX10, RPS3, SMARCAD1, RACK1, IBTK, DNAJC10, HLA-DQA1, GNLY, PHF14, TRIT1, SLC16A1, CD52, CFL2, AKT3, RPS23, ANXA1, RPAP3, ARHGEF3, ABCB7, LDHB, TMTC3, COX11, VPS13C, SLC35A1, RPL27, FTO, LARP4, MTO1, MTX3, STX6, WWP1, RAD17, COMMD9, GLO1, KIF21A, DLG1, SIDT1, PPP3CC, KLRC4, PPIH, PNPT1, TMEM14C, PRF1, CLIP4, NAP1L1, ZNF254, ADA2, PMAIP1, RIPK2, CCR7, ELP4, AGK, GABPB2, ITGA4, RPP30, FAM177A1, RPL12, MPHOSPH10, RPL35A, RUMY4, RPL24, RPL39, H4C3, SRP72, NOP53, ATF7IP, NMT2, IFI44L, VSTM1, RPL28, CYSLTR2, RPL37A, AHR, NOLC1, RNASE2, SCRN1, CD86, IDH3A, COXFA4, ZNF250, EXOSC8, ACVR2A, SKIC3, ZZZ3, KLRG1, TFDP1, APOL6, TOGARAM1, ICE2, RPS28, TMEM209, DNAJC2, COPZ1, FRMD4B, SHLD2, MEF2C, IDE, SSBP1, MCUB, SRSF7, HLA-DMB

Column: pone.0104080.s004.xls-FC_1_4__1822_Genes-Gene_Symbol
Caption: showed that, at a fold change threshold of 1.4, 1029 genes were differentially expressed (**Table S4**)  Genes differentially expressed in sputum neutrophils obtained from CF patients after therapy relative to the same patients before therapy at a fold change threshold of 1.4. (XLS)  Click here for additional data file
Genes (871): ITGA4, REC8, PROK2, H2AC18, PIK3CD, STEAP4, IFRD1, OAS3, GFOD1, CLASP2, ICE1, R3HDM4, NDUFA5, AGPAT5, SERPING1, ACVR1B, KBTBD7, LRRC70, CCNC, P2RY8, TRAT1, A2ML1, MTF2, CD9, NIBAN1, ERI1, S100A9, PPBP, EIF5B, RRN3, CCR7, KCTD10, IL36A, MAP4K5, MFSD6, LMO7, MOSPD1, PRKRA, OLR1, RBBP8, ANXA1, ETV7, THAP5, SRF, ICAM4, GBP4, RABGGTB, PLK2, PNRC2, SKIC3, ALG13, DDIT3, TNRC6C, ZC3H12C, ZNF564, TMEM50B, ZNF844, GPR84, S100A10, IREB2, RPF1, SBNO2, THEMIS, DGLUCY, KATNA1, ITGB8, GMFB, CST7, HSPA6, SEC22C, WDFY4, EIF4E3, RORA, CFL2, CYP3A4, GSPT1, TRIM23, NAP1L1, EPC2, PRNP, ZNF507, HAUS4, H2BC18, DOCK9, TRIM8, HSDL2, ANP32B, ARHGEF12, ZNF350, FBXO11, AHNAK, UBR1, CXCL10, TMPRSS11D, STAT2, NOP53, SMN1, CUL4A, BAZ2B, CHSY1, PLAC8, DNM1L, SLC30A9, SLC6A14, TFAM, EXOC5, LDHB, CDK17, CASP5, BPNT2, KPNA3, ODF2L, BCAT1, PRKACB, HERC5, SLC38A1, JCHAIN, LPIN1, SORL1, HCCS, RPL5, YWHAH, GM2A, FLOT2, ARHGAP15, RBMY1A1, LIF, PARP4, DIAPH2, ESYT2, SDC4, ELOVL7, ANXA2, SGMS2, MYO9A, SPDL1, RND3, RCBTB2, S100A12, CAMSAP1, CD36, RNF144B, DAAM2, MBOAT2, ARL4C, ENOSF1, MAPK14, KLRC3, CYP4F3, ALAS1, CYB5D1, DCK, TXNIP, RELT, SNRPN, SLC17A5, KRR1, THBS1, FRG1, RUBCNL, SRGAP1, FRMD4B, TXLNG, TAF1D, GCLM, ZNF737, ARL4A, ZNF555, LRPPRC, XAF1, ANKRD36B, JAML, TOB1, ATMIN, SP4, CLEC4A, MEFV, MALT1, ZRANB2, CCDC125, IRF1, TAF4B, ZNF776, APOBEC3A, MNDA, ZNF43, VOPP1, DMTF1, LRRFIP1, RDX, RWDD4, MINPP1, NRAS, SLC25A37, RBMY1E, CREG1, ZNF91, CSTA, ALPL, CYP2R1, HSD17B12, RBBP7, NETO2, HORMAD1, EIF2AK2, EAPP, USP12, ITGA6, NCF4, RBAK, C1RL, ACAA1, DUSP2, PMPCB, TACC3, TYW3, PRRC1, TES, CCNT2, CEP95, DAPP1, UBE2L6, PIK3R1, GBP2, CHD6, PYGL, HIPK2, CUL5, WBP11, ESF1, TM4SF1, CISD1, BMI1, GGNBP2, ZNF670, ZNF578, ZDHHC20, SPIRE1, PTGES, RNF6, MTREX, ANKRD13C, U2SURP, GCLC, HSP90AB1, HELB, SPRTN, RPL15, ERCC5, IL18R1, MIER3, ETFDH, SULT1B1, AKT3, SOCS3, LRRK2, HBS1L, PLB1, IFNL2, PER1, KLF12, ARID5B, PPP3CC, LRRC40, FRS2, WDR43, BPY2, HERPUD1, KCNJ15, OSM, TADA2B, CEP83, DENND6A, NAA15, SESN3, TMEM39A, API5, BPGM, SUPT20HL2, CLCN3, FBXW10B, RBM44, R3HCC1L, JAK3, NCK2, DENND4C, DDX60, ALG9, DDX20, ZFAND2A, EPRS1, G3BP1, CPEB2, PDE8A, JMY, PLEKHA1, HECTD1, RBP7, TP53BP2, ACVR2A, ARID4A, ATOSA, NADK2, ZNF182, MAP2K1, IFIT1, GTPBP1, HES4, APPBP2, SSR3, MMADHC, EIF3E, EIF3M, TENT4B, ARHGAP35, GCA, PSMD14, NELL2, ZNF417, DDHD2, IER5, SLC26A8, TPP2, HLA-DQA1, FFAR2, AIM2, SMC3, SH2D1A, TNFSF15, CISH, RB1CC1, ANAPC1, PRELID3B, OR4F21, ATG13, USP10, H1-2, SMIM12, TRAF6, KTN1, NAA35, LZTFL1, OR4F16, ADM, MPHOSPH9, ZNF845, ARL13B, PREPL, HSPE1, F13A1, ITGB1, NSUN4, RNF14, RNF125, MET, IL4R, ADGRE1, MBTPS1, WDFY3, VWDE, FKBP1A, SWAP70, KAT6B, CCSER2, ZNF681, HSPH1, TMPRSS11A, BUB3, MYO1B, OASL, CD99, MCEMP1, ARHGEF3, DRAM2, TAGAP, PGS1, ANKRD50, ZNF518B, SIAE, RPS6KA2, FCGR2C, CSAD, BRWD1, H4C5, CCDC82, PSME2, HACL1, FAF2, CSF3R, AGR2, CUL2, SP110, SUSD1, PARP9, CBLB, XPO1, PLEKHF2, RNF103, ZNF124, IFI6, FGL2, SFMBT2, POLR3C, THAP12, DDX21, CHKA, TRAF5, TUBA1A, IKZF5, HLA-DRB5, USP14, TLR1, TXK, CLK4, RBM34, CSRNP2, GPR18, PCM1, MACROH2A1, CCDC186, KLRC4, EDN1, GBP3, TPM3, FBXO7, TMPRSS11B, TRIP11, RPL10A, PPP4R3A, TPST1, SRPK2, PRDM4, AHR, TKT, APOL6, SPTSSA, NAIP, DCUN1D5, TNFSF10, ZNF426, BLM, MED23, TMEM88, MGAT4A, IFIT2, PFKFB2, MAL, MAP4K3, ZFAND1, PTGS2, GBP1, ZNF484, FMN1, AP3M2, RTCA, SECISBP2L, ARMCX6, GBP5, MSL2, RBM48, ROPN1L, ZNF627, SCEL, IFIT3, RASA3, P2RY13, PTCD3, SCARF1, SLC39A10, CDKN1B, GYG1, RSAD2, UTP15, VNN2, SEMA4A, HSH2D, PFKFB3, TIGAR, MFN2, SERPINB2, HAUS6, TCEANC, SMC4, ITPKB, CREB5, COXFA4L3, PADI2, EPC1, MX2, RPF2, ERMN, LSMEM1, NDFIP1, EMP1, KMT5A, CLEC9A, IPO11, SLC8A1, ZKSCAN8, ZNF140, ISG15, SNRPA1, RSL1D1, CD3G, ARL2BP, TREML2, ABCD3, H1-4, NRIP3, RIGI, TTC3, MME, ZBTB6, SRGAP2, METTL16, INPP4B, UFL1, AHI1, UPRT, SMC5, RNF185, MMP25, CNST, NRIP1, CNOT6L, ZNF200, EID3, PPID, NIPSNAP2, LONP2, CENPC, COPS8, TMEM106B, DYSF, GPR155, HEATR6, ZNF595, CCDC59, HERC3, PTMA, HSPB8, TMPRSS2, ETV6, CAMK4, SERBP1, FAM120A, RNFT1, ANKRD36, ZFR, TCERG1, HSD17B4, NGDN, GABPB1, SHISA5, DNAJA1, ADAMTSL4, CXCL1, BATF2, TESPA1, WBP1L, WLS, RFC2, VIRMA, LRG1, ELOB, SECTM1, COX7B, RPL6, ZNF615, PRKAR2B, CAPN2, ZNF253, DNAH17, TAF2, CAT, ZNF451, MBNL1, USP16, PADI4, TBC1D8, ZNF721, OR14C36, IFI44L, RAP1GDS1, PDP1, DDHD1, SPTBN1, GFPT1, MAP2K3, TLE1, HAUS3, KIF2A, CCDC88C, ADGRE2, DDX60L, SMPDL3A, CRY1, DBF4, METAP1, ZNF276, HRH2, SERPINB4, OBI1, CCDC6, TSPAN3, ZNF841, CD96, SRSF11, IL7R, ISCA1, GPR65, GUF1, CABLES2, TLR4, SREK1, OPA1, RFC1, WBP4, DCUN1D3, TRAPPC11, SLC19A2, KIN, ETS1, DUSP10, PRP4K, LEF1, KLF11, FKBP5, CD274, PITPNC1, CPM, EPCAM, FOS, DBT, MLKL, RCN2, RBSN, ADGRF1, PGRMC1, ZNF699, RGL1, CD2AP, EMC3, CENPU, FBXL3, CASP4, AP5M1, EGR1, PTGER2, RETREG1, HLA-DQB1, AKTIP, BCL2L11, MERTK, CALU, NKAP, PDCD4, ZNF518A, BIRC3, TMPRSS11E, WDR75, ZNF525, PLEKHA3, KRABD4, SNX27, ANGEL2, CYTIP, GPRC5A, NEMP1, KLF13, HSPA5, FBXO32, BMPR2, ZNF506, TANC2, ZNF136, LPL, KBTBD2, CLIP4, SATB1, HSPA1B, VAT1, MPC1, SAV1, ALMS1, CLEC1A, KLF3, UBE2S, ST3GAL4, MPHOSPH10, VPS9D1, PIK3IP1, CHD9, PRSS2, PPWD1, KLHL21, ZNF836, RASGRP1, AMY2A, SUPT7L, UFSP2, MCTP2, RIOK1, NECAP2, SUMO4, ZNF701, SLC16A6, EIF4A3, RAMAC, EPSTI1, GOLGA5, SC5D, CYSLTR1, COIL, HEY1, KRT23, GOLGA4, MS4A7, ICAM3, RASGEF1B, NEMF, PARP14, RCAN3, SNX16, SAMD9L, NCBP1, TNFRSF10C, TNFSF13B, ITGA2, LRRC37B, C4orf46, SNX9, MBNL2, AMY1A, KMT2A, KIAA0825, TC2N, MADD, ANKRD28, ZNF383, SELENOS, SART3, PLSCR1, HMGB2, ARHGAP21, PML, ZNF83, C11orf58, LIMK2, CDC42EP2, PYROXD1, EHHADH, AIF1, IL1B, ATP1B1, ACTR10, DUSP11, OAS1, NMI, SUCLA2, B4GALT1, SRSF6, ZFP36L2, P2RY14, VTI1B, SUCLG2, ZNF141, ARHGAP12, RPRD2, KIAA1143, PLBD1, SDAD1, ZBTB1, DDX24, ABLIM1, S100A8, USP36, MED10, SMAD3, KLRK1, PRELID1, TTC14, NR1D2, RHCG, SPRR2A, SMAD2, SH3BGRL2, CYP1B1, MDM2, DNAJC10, RAB24, ZNF644, IFNG, CCNG2, AAK1, ANXA3, USP53, IFT80, STAT1, ENPP4, ATL2, EHD1, OTULINL, ORC3, ST3GAL1, SFR1, ZBTB38, DHFR, CCDC91, TCP11L2, BTN3A2, TSPAN14, PIK3CA, ECM1, TRIM25, PCMTD2, HSP90B1, GP1BB, DDX1, FSD1L, B4GALT4, TNF, CD163, DGKA, GRK5, ABCE1, COP1, FYN, HMOX1, AP1AR, LMAN1, USP47, ARG1, GCNT4, FASTKD2, DUSP18, GPR183, CDC14A, MX1, LRIF1, VKORC1L1, STAT4, ZNF675, DOCK8, ZNF14, FCGR1A, TGFA, TSPAN6, ZNF805, PPP1CC, RNF213, TTC39B, GGH, CD14, DSTN, UFM1, TAP2, GPATCH8, RASGRP4, DTX3L, SLFN5, IFI44, CSF2RB, TAP1, ZNF3, JARID2, WDR36, SPRR2B, LST1, WWP1, DNAJA4

Column: pone.0104080.s002.xls-Foglio1-Gene_Symbol
Caption: patients before therapy relative to control subjects at a fold change threshold of 1.4 (**Table S2**)  Genes differentially expressed in blood neutrophils obtained from CF patients before therapy relative to control subjects at a fold change threshold of 1.4. (XLS)  Click here for additional data file
Genes (503): TPM3, TMLHE, TNFAIP2, COPA, RASGEF1B, DPH3, RETREG1, MAPRE3, DCP2, PUS10, WNK1, TYW2, ABHD3, SIGLEC7, PKN2, KIAA0513, NSD3, ZBTB37, RICTOR, MBP, PHF3, RMI1, ZNF324, BRD8, LYST, UPF1, TTC9, LTN1, CERS2, CALCOCO1, RNASET2, DPEP2, USP21, LIMK1, WWC3, CACNB4, GPSM2, VRK3, TMCC1, DICER1, DAPK1, APAF1, EZH1, KLHL8, SEMA3C, NMNAT1, AOC2, SEMA4D, FAR2, RHOU, ZFYVE1, DCUN1D1, SLC35F5, DHTKD1, ZNF250, H4C16, IMPA2, DAAM2, ATP6V0A1, TRMT1L, DGLUCY, MAPKAPK3, CBX7, KSR1, MORC3, CCSAP, MSRB2, TRIP11, RAB37, CEP162, PLEKHO1, DNAJA1, PPP1R21, GBA2, EPB41, LRRC37A3, CDK19, ETFRF1, RCN3, MFN1, SH3BP5, CDC42EP2, RALGDS, TCTN1, RESF1, FAM111A, INSIG1, CCDC125, SLC35A1, ATP6V1B2, H4C14, STYXL1, POLD3, RGPD1, SP1, CRLF3, NEK7, MICAL2, PMAIP1, MED25, RPS6KA5, ARFIP1, UTP6, ARHGEF2, IRF2BP2, FCGR3A, TBC1D1, STK16, EMILIN2, PLAU, IGSF6, OGFRL1, PKM, DPF2, UPF2, CHURC1, INTS3, CTSC, MTFMT, NLRP3, INKA2, TRIM21, UBR1, KCTD7, RGPD5, PAPOLG, MAP3K15, RSBN1L, ATF7IP, KIF27, SETX, SLC7A7, SPATA2, OR52K2, STOM, ALCAM, RIOK1, CEP70, SLC31A2, ZYG11B, TIPE2, STAMBPL1, AGO3, CCDC59, NBR1, ATP13A3, BRI3BP, PRR14L, SNAPC1, CTDSP2, RERE, PHLDA1, GLIPR1, ZNF638, CREB1, ARHGAP27, UPP1, EVI5, GIMAP4, PHF23, FANCI, CTCF, AKAP10, SLC31A1, CNEP1R1, MCM6, ITGA5, PPM1D, RPAP3, H2AC20, SLC8A1, HSD17B13, CCDC146, CLEC9A, GNA12, TCAF2, FYB1, KCTD21, PSMA6, SCAP, SMPDL3A, SPECC1, SGMS2, NUDT5, RELL1, DMXL2, COQ8A, GADD45A, H4C2, GNAQ, LRRC37A, AMD1, ABTB3, ITPK1, BIN2, IL6ST, LRRC37A2, DENND10, MTFR1, INTS8, POLA2, H1-6, MTMR10, LDHA, MARCHF8, BTN3A1, TTF1, TMEM60, STARD7, TAS2R46, ARRB1, GID4, TOB1, PPBP, STAG2, LST1, CEP43, NIT1, IKBIP, NHS, SLC16A6, KIAA0319L, HIPK3, TNFAIP3, RC3H1, TSPAN2, CD300A, PPP1R12B, DGKG, MAP3K20, KRT23, ADAT1, LARP4B, ZNF518A, DHCR7, FBH1, MGME1, TBC1D8, FCHO2, CDS2, MTRR, NCOA4, SOS1, PISD, RBM14, ZNF473, CBL, DSE, OSTM1, CDKL5, OSM, NFYA, MAB21L3, ITGB3, PARP8, CENPU, LRIF1, ECT2, CSF1R, LXN, CYRIA, GPAT4, SNX1, ORM1, SCMH1, BICD2, CLK2, MTHFD2, NDUFAF1, CD302, EMSY, SLC39A8, LY75, RBM8A, LETM2, TCAF1, CIPC, RNF111, OXSR1, PTGS2, KIAA0753, TRMT6, KNSTRN, SLC7A11, FCHO1, C14orf93, MED21, FLI1, DUSP18, H2BC5, DAXX, LAMTOR4, CLN6, UBR2, AOC3, ZBTB34, MPPE1, ZNF33A, SERTAD3, CCR3, BTBD10, LDLR, RCSD1, PECAM1, ZNF398, GDAP2, SPATA6, TRAPPC6B, H2AC6, CFAP54, SLC2A1, TRIM27, RHOB, CEP295, TOPORS, FHDC1, FGL2, WDFY4, ARID5B, GALNT7, TRANK1, EFHC2, PLEKHG3, CD300LF, LMBRD1, CEP97, PPTC7, ZNF91, GLB1L, AVIL, CAMK2G, PRUNE1, EXOC1, CELF1, PDE4A, SENP6, MARCHF3, FKBP15, MICB, APC, HMGCR, PROS1, DSN1, H1-2, CD44, RGL2, MCU, PCMTD1, MIS18BP1, GSAP, NLRP1, DCAF1, HM13, ENO1, RPGRIP1, THAP6, SNX27, RALBP1, LYPLAL1, USP4, DXO, EFHC1, CXCL2, IQGAP2, ZNF148, FBXL20, IRAK2, MON1B, AGAP6, HDAC5, RUNX2, MDM2, ZNF397, RNASE6, CYSLTR1, RABGEF1, MED31, SRPK2, LIN37, ELMOD2, DHRS9, ZNF277, ETS2, PTTG2, NDE1, BRCA1, ODR4, HEATR5A, CYBRD1, CALML4, LGALSL, FAM120A, GNA15, GAB1, ST8SIA4, PSME3, RIPOR2, WASF2, GRAMD1C, CLEC5A, LILRA1, VKORC1L1, TRPS1, NETO2, MARK2, WDFY2, PDE6D, ARHGAP25, EHD4, ANGPT1, YBX3, RMND5A, ERBIN, POLB, TNFRSF9, PDE1B, ZNF43, ROCK2, ALAS1, GPR162, DCAF12, SLCO4A1, TYW5, RILPL1, PLXDC2, C6orf163, CREBRF, VIPAS39, TCP11L2, G0S2, STS, MINDY1, TEP1, ZNF652, BLOC1S6, SMC4, SERPINB9, LIMS1, SRGAP2, RANBP2, FIG4, SUPT20H, TP53INP1, TAFA2, HS3ST3B1, H2BC18, DYNC1LI1, PTS, CEP19, VPS41, UBE2W, PPP1R9B, RGS18, LRCH4, ARHGAP19, NSL1, CELF2, MPZL1, ACP3, GK5, RSPH3, CYTH2, BBS10, ZNF608, ERMN, SATB1, TTLL4, STAMBP, LIMS3, FAM53B, C7orf25, ZNF254, HINT3, FRMD4B, FBXO34, HERC4, SMIM8, DOK1, MFNG, P2RY13, AGAP4, SRGAP2C, AMACR, HVCN1, BTN3A2, SNX13, SLC7A5, PAPSS2, RGPD6, OR52K1, KRCC1, LARP1, SPEN, ELL2, ATP7A, H2AC21, GPR84, ASF1B, TRAPPC14, RBM33, H3-7, SAMSN1, DUSP22
